Gene lists read by software from the paper's tables and supplementary files (Rummagene). Names were converted to human gene symbols, whatever the organism studied; row order is not kept.

Genes (5): TBL1XR1 NCEH1 SUMF1 BBX KCNAB1
Column: 13148_2024_1770_MOESM3_ESM.xlsx-SupplementaryTable4-ensembl_id; 13148_2024_1770_MOESM3_ESM.xlsx-SupplementaryTable4-GeneSymbol

Genes (241): FOXO4 FOSL2 SPIB FOXO6 PPARA CEBPA MEIS2 MAFA ATF4 FOXA3 KLF3 TGIF2 STAT2 MYBL2 YY1 NFAT5 NR2F2 FOXF2 SOX15 FOXB1 MAZ ZNF384 FOXK2 TBX2 IRF1 NR5A1 ZNF317 LHX3 SSX2 ALX4 TRIM69 RARA FOXP1 PRDM1 E2F8 PATZ1 RASD2 SOX1 RARB PITX1 BATF3 FOXQ1 FOXK1 SPI1 E2F7 FOSB CD248 DMBX1 KLF5 ZNF41 FOXL2 ZNF569 OTP OTX2 FOXG1 BTD CEBPB ZNF24 JUNB NR2E3 FOS ZHX3 HMX3 BCL6B BACH2 TCF3 FOXJ1 THRA ESR1 RXRA NID1 HIC2 SRY ZNF148 NR1I3 POU4F3 SREBF2 ONECUT3 ZNF691 KLF4 FOXJ3 TBX1 SREBF1 GFI1B TBX19 ZBTB7A ZNF146 KLF12 NR1H2 DMC1 ZSCAN4 HNF1A TBX15 LMX1A MAFB MAFK DUXA FOXD3 ZFP28 ZBTB26 SOX21 ARID3A PAX6 TP63 HNF1B POU3F2 TRMT1 NR2F6 ZNF85 CEBPG NFE2 ZNF524 SPDEF HNF4A NFATC1 ISX FOXC1 ZNF3 TBX21 ETV6 SOX2 DUX4 ZNF281 ATF3 TBR1 CHD1 PRDM4 HBP1 EGR2 NKX2-2 NR3C1 DMRT1 SOX7 SOX10 IRF4 MSX1 TFEC FOXJ2 THRB IRF7 POU5F1 MYB TTK DRGX NR1H4 RARG SOX17 ALX3 MEF2A FUBP1 ZSCAN16 TBX5 HMX2 ZNF214 FOXP2 FOXE1 PHF21A KLF7 JUND BCL11A NR2E1 ESRRB DDIT3 BARHL2 MSANTD3 IRF2 BATF ONECUT2 SALL4 CUX1 NR3C2 FOSL1 CPEB1 GCM1 ZNF740 TBPL1 BACH1 FOXO3 BCL6 E2F4 SP4 SWI5 KLF1 ZNF18 ROGDI ZNF75A ZNF8 KLF13 FOXF1 HES6 LHX6 SOX9 OTX1 RORA ZNF410 SOX8 SOX4 NR2F1 SOX11 DMRT3 POU3F3 PPARG KLF14 FOXL1 NKX6-2 HMX1 ZBTB4 NR5A2 NR4A2 MGA HNRNPA1 ZNF574 TFAP4 MYBL1 MEF2D ZNF768 FOXC2 FOXD1 TBX20 FOXI1 MTF1 BNC2 OLIG1 ONECUT1 SOX18 MEF2C FOXO1 JDP2 NR1H3 BARHL1 JUN SMAD2 TBX4 ESRRA SRRM3 PROP1 FOXA2 ESRRG NR4A1 ZNF136 RIT2
Column: 13148_2024_1770_MOESM3_ESM.xlsx-SupplementaryTable8-geneSymbol

Paper: PMC11686911
